Paper: PMC11716045
Source: Rummagene, which extracts columns of genes from supplementary tables. Genes are given as human symbols even where the study used another organism, and not in the table's order.

Column: peerj-13-18816-s005.xlsx-Sheet1-41_plasma_membrane_tension-related_genes
Genes (37): PSTPIP1, SNX3, SH3GL1, BIN1, PACSIN2, ICA1, PABPC4, FNBP1, SNX1, SNX5, SH3GL2, SNX2, FCHO2, SRGAP3, ARFIP2, PSTPIP2, BAIAP2, SNX6, ACAP2, NOSTRIN, SH3GLB1, SNX4, ARFIP1, SRGAP1, SNX9, SH3GLB2, ARHGAP26, FCHO1, SH3GL3, FNBP1L, PACSIN1, PICK1, AMPH, XPNPEP2, SRGAP2, PACSIN3, TRIP10

Column: peerj-13-18816-s006.xlsx-Sheet1-id
Genes (33): FNBP1L, SRGAP3, PSTPIP1, BAIAP2, PICK1, BIN1, SRGAP2, ACAP2, SNX5, FCHO1, SH3GL1, SH3GLB1, PABPC4, SNX2, SNX9, NOSTRIN, XPNPEP2, ARFIP1, PACSIN1, FCHO2, TRIP10, PSTPIP2, SNX1, SH3GL2, PACSIN3, SNX6, SNX4, SH3GLB2, SH3GL3, PACSIN2, ARFIP2, AMPH, SRGAP1

Column: peerj-13-18816-s007.xlsx-Sheet1-BIN1
Genes (189): CAVIN1, TGFB3, PPP1R18, GATA3, ICAM1, TNFSF13B, FOXA1, TGFBI, MYCL, LAT2, TLR1, TEAD4, ARFGEF3, HAVCR2, STX2, CD209, CHST15, NCKAP1L, STING1, MT2A, PALLD, FYB1, IFITM3, IFITM1, REEP6, FPR1, IGF2BP2, C2orf15, CYB5A, NEK6, FCER1G, STOM, GZMB, PARVB, NEXN, SIGLEC10, ACOX1, IL10RA, GLIPR1, CYBB, C1R, ROR2, ARSI, LY96, VSIG4, AHNAK2, DNAJB5, C1QA, HAPLN3, TOX3, MSN, TNFAIP6, RNASE6, FAP, MYO1G, CD163, ARSJ, RBBP8NL, TYROBP, PLEKHO2, TUBB6, C3AR1, CAPN5, C1S, UPK2, TSPAN4, CD300LF, LCP2, PRRX1, CLMP, PDLIM4, C1orf162, MT1X, ITGB2, CALD1, SPHK1, CSF1R, FAM3B, STAB1, CAV1, FKBP5, ITPRIP, FAM20A, COL6A1, IL15RA, CD300C, RAB31, COL6A2, CYTH4, RNF128, ANXA5, PIK3CD, COL16A1, MAP3K20, BAG2, HMGCS2, IL7R, PLEK, FAS, WIPF1, RAB3IL1, ALOX5AP, FERMT3, ACP6, AOAH, EFEMP1, ZNF552, PPFIBP2, COPZ2, FCGR2A, F3, ACER2, FPR3, ITGA5, EHD2, EMP3, BCL2A1, NCF2, TBX3, HCK, CORO1C, SIRPA, RRAS, BCAT2, CD53, TRAK1, KATNAL1, CAVIN3, FAM174B, TNC, SCNN1G, KIRREL1, GFPT2, GLIPR2, THEMIS2, LRRC25, LILRB3, OSCAR, PRXL2C, PDLIM7, PTGS1, RUNX3, FLNA, JAZF1, MNDA, SLC44A3, UPK1A, GGT6, GFOD1, SULF2, MPP1, ACTN1, GPR68, CD109, KLHDC7A, SPI1, GNB4, SASH3, SNX31, ZNF823, SLA, AXL, DHRS2, BHMT, WARS1, LST1, CD14, PDCD1LG2, ARHGAP9, NNMT, FBP1, AIF1, PPARG, NRP2, TMEM131L, OSMR, BTK, KLHL5, RAB15, VSIG2, TIPE3, CCDC80, CHST11, SAMSN1, SERPING1, DOK2, CD86, CYP4F22, CTHRC1

Column: peerj-13-18816-s007.xlsx-Sheet1-VIPR1
Genes (188): ZBP1, CLDN23, PCOLCE, ST3GAL5, PKDCC, IL1R2, ADAM12, SOCS3, POF1B, CLEC2B, PM20D1, CD82, UPK3A, CCL2, DPYSL3, S100A5, EVA1C, HERC5, PTHLH, TPM1, EMILIN1, PLS1, SSH3, TENT5B, GEM, CCL13, STAT1, TSPAN12, PLEKHA6, SERPINB9, FKBP10, JPH2, PPM1H, LAMA3, AK4, KRTAP5-9, MFAP5, CDH23, CASQ1, SIGLEC15, C1QTNF1, CYP4F8, TMEM163, FA2H, FOXQ1, EGR2, TJP3, IL12RB2, CXCL13, GPRC5C, CDA, OXCT1, CD2, ZCCHC24, BIRC3, DSG3, SRMS, ADAMTSL4, CD274, SUSD3, UBE2L6, SGK1, PPP1R3C, TMEM45A, MAOB, IFI27L2, LRRC32, RGS20, RALGAPA2, OLFML2B, CCN4, CCN2, SORCS2, S100A10, TNFAIP3, LRIG1, INHBA, CD3E, CD248, TMC7, SLC2A3, LAMA4, MYO1B, CAPS, PDGFRB, DAPK1, PRR15, SAA1, MAOA, SLC30A2, COLEC12, CXCL1, EVPL, RCN3, S100P, CASP1, RRAD, DPYSL2, ILDR1, ADA, BEND5, CHRDL2, LMCD1, DDR2, HEG1, CCL18, GREM1, DCN, NUAK2, UBE2E2, IL27RA, BAMBI, HMGA2, HLA-DMB, MT1G, CCL21, CAB39L, ATF7IP2, ADAMTS4, SELENOM, SERPINB1, KRT20, MSX2, PLK2, KCNMB1, CXCL10, MCUB, TREM1, GPD1L, TAGLN, RGS4, PCDH7, CD52, CCN1, IL2RB, SPAG4, DGAT2, P2RX1, COL6A3, F13A1, CYP4F12, HEPH, BTBD16, CTSB, GZMH, IFI16, IL2RG, PSMB9, CRISPLD2, CRB3, CD44, MRC2, RNF223, ISLR, SYNM, ELF5, LAPTM5, OVGP1, PODNL1, PRR36, FCRLB, CD70, CXCL11, IL6, PCOLCE2, CPVL, EVA1A, KCTD12, SEMA6A, TREM2, MEDAG, ANXA6, CXCL2, TNFSF9, BMP3, VSNL1, TWIST1, SCARF2, MYL9, TBC1D10C, IDO1, PTPRR, FHL1, FILIP1L, NUAK1, EMX2, MXRA8, TBX2

Column: peerj-13-18816-s007.xlsx-Sheet1-TFPI2
Genes (187): CAPNS2, SLC43A3, IGFBP3, CRH, EREG, FDCSP, COL17A1, CCL20, SFRP4, IFI6, WNT5B, KRT19, KLK7, COL10A1, RNASE1, HLA-DRA, IFI27, DHRS9, CXCL8, MFAP4, CAMK2N1, IFI44L, IFI44, ATP1A4, S100A2, SORL1, SCUBE2, TUBA4A, KLK5, HLA-DRB5, KLHDC7B, MMP12, PODXL2, JAML, PLAAT4, SLC44A4, SPRR1B, POSTN, ERP27, PVALB, RAP1GAP, DSC3, SELPLG, LUM, LYPD6B, COL1A1, PRR15L, THBS2, ADIRF, MYEOV, SYT8, TH, SBSN, SPP1, ANKRD65, COL8A1, PLEKHA4, SORBS1, TNNI2, CCL11, ECM1, CDH26, FBXO27, HLA-DRB1, SPINK4, PRDM1, FBLN2, TRIM22, SACK1A, CDH3, CALML5, TIMP2, PALM3, CD79A, KLK6, COL11A1, KRT8, TFF1, CYP1A1, FGFBP1, VIM, C19orf33, LYZ, KRT81, KRT16, AKR1C3, HAS3, CLCA2, CASQ2, ADGRF1, PLEKHO1, MSMB, SPRR2E, CTSE, PCP4L1, MAN1C1, ALDH1A1, MAL, MAP1B, SMIM3, IGFBP5, MMP7, NFIX, HSPB6, TAC3, HLA-B, GABBR2, CORO1A, BHLHE41, SERPINB3, CD24, GBP5, SLC29A3, COMP, EHF, PTGIS, CD74, ARL14, C1orf116, FOXJ1, MUC20, NFIL3, UPK1B, TBX1, PDZK1IP1, GPX3, TFF2, GSTM1, SHH, ALDH5A1, PNMT, ANXA3, RASSF4, S100A9, GABRP, IGSF6, MMP11, LMOD1, EGR1, APOE, SLPI, MSLN, CALB2, HES2, LRATD1, SPON1, S100B, CCL19, CXCL5, ZNF737, EPN3, PPP1R14C, ID1, AREG, COL7A1, OLR1, MAL2, CYP3A5, GDPD2, SPRR2A, PNCK, GLT8D2, TOMM6, FGFR3, DSC2, PCP4, S100A3, MYH11, PLA2G2F, SBK1, GSTM2, RBPMS2, CLCA4, SERPINE1, MMP1, SERPINB13, MYCN, PADI3, HTRA1, HS3ST6, S100A7, RHCG, GDF15, KRTCAP3, ANXA10, EPHB6, SFRP1

Column: peerj-13-18816-s007.xlsx-Sheet1-ZNF440
Genes (186): GPC6, ARL4C, PRF1, CD300A, TMEM97, SLC39A14, OLFML3, RAMP1, TMPRSS2, ADAMTS2, CMKLR1, DEGS2, IL32, CNGA1, DSE, CCL4, FSTL3, GZMA, APCDD1L, MMP9, SNAI1, RHOU, NXN, GAS6, MN1, LILRA5, SPINK1, LILRB2, SLC7A7, IGFBP6, PLAUR, SCNN1B, FCGR1A, ELF3, PARVG, PDLIM3, CSPG4, IL2RA, G0S2, FLNC, INA, TEKT5, CSF1, TCF7L1, PAPSS2, SULF1, MSC, TMC4, FBN1, SLC15A3, CPXM1, AEBP1, CLCF1, EVI2B, GIMAP4, SPN, EIF5A2, MFAP3L, GPR176, CST7, MARVELD1, C1QC, DTX4, SPON2, TYMP, MSR1, CD38, COL8A2, SLC14A1, PDGFC, TRPV2, TGFB1I1, GAS1, GYPC, MYADM, C5AR1, SPTSSB, DEGS1, SLC22A3, CDK6, TIPE2, MSRB3, GAREM1, GPR183, GRHL3, IDH1, LYPD6, SLC16A2, GPR160, CXADR, HK3, SRGN, VMO1, CYP2J2, PSCA, SPEG, LGALS1, BCAS1, MS4A6A, RBP1, HTRA3, SIGLEC1, MS4A4A, ERICH5, BNC1, SERPINE2, RASAL3, PMEPA1, SERPINA1, CRYAB, DPYD, SEMA5A, TGM2, SLCO2B1, EDNRA, ITGAM, NIBAN1, SUGCT, PHF19, COL18A1, SLC16A1, SRPX, CLIC4, MFGE8, PLEKHG6, CGN, C1QB, IFITM2, GPX8, LAG3, TMCC3, BLVRA, OSM, NKG7, MT1M, ZBED2, THEM6, WAS, HID1, CYBRD1, ABI3, IRF8, DOCK2, RNASE2, MYLIP, TMEM158, LY86, MPEG1, ERBB3, FCGR3A, CD7, SFRP2, RASA3, RGS2, MELTF, LAIR1, COL5A3, TPM2, SOD2, LOX, SLAMF8, TBXAS1, NR3C1, GNLY, CTLA4, PIK3AP1, SLC9A2, CYTIP, CYP4B1, FGL2, PILRA, ATP8B1, PDPN, COL5A2, PTPN7, CEBPA, TRPS1, ANXA2, COL5A1, RHBG, TSPAN6, CDC25B, HCST, SNCG, CCL8, BIN2

Column: peerj-13-18816-s007.xlsx-Sheet1-KLF9
Genes (187): THBS1, KRT6B, RADX, BICDL2, SPARC, CAPN13, NECTIN4, DPT, LRRC15, GSDMC, PCSK9, CNN1, CDH11, CLDN4, AIM2, ACTC1, RHPN1, CD37, ANXA1, SLITRK6, HLA-DPA1, PLPP4, CXCL9, SECTM1, FABP6, MAFB, PRNP, SERPINF1, ANXA9, ANTXR2, CILP, SSC5D, HSD17B2, NT5E, UGT1A1, PKIA, ACTA2, FIBIN, MT1A, SLFN11, THY1, LCP1, COL12A1, FOLR2, RGS1, OLFML2A, C3, CTSG, BCAT1, PI3, KRT14, ALDH2, TAP1, PLOD2, IER3, COL15A1, MECOM, CD8A, PLN, CCDC8, SULT2A1, IFIT2, HSPB7, P2RY6, MAF, PTX3, FERMT2, CPXM2, LIMCH1, KRT5, IL20RB, ME1, HAS2, KRT6C, TM4SF1, COL3A1, FMOD, MRC1, MYC, TRIM47, TMEM125, NIPAL1, DCBLD2, FAM3D, TNFRSF18, ISG20, FNDC1, ACTG2, GPX2, LAMC2, FOSL1, SOD3, EPSTI1, FXYD4, MRGPRF, CXCL12, MOXD1, HLA-DPB1, CTSK, CRACR2B, TNFRSF21, S100A8, TMEM184A, ARHGEF4, POU5F1, GBP1, BGN, VCAN, ANPEP, ANGPTL2, GOLT1A, PRRX2, TNFAIP2, TESC, SGK2, ADAMDEC1, DUSP1, HLA-DQA1, SERPINB2, PLA2G7, GATA2, TMEM176A, IFIT3, SLC27A2, B3GNT3, GDPD3, UCHL1, HLA-DQB1, SOX9, PLEKHH1, TLE2, RASL12, SLC9A4, CRTAC1, ENTPD3, KRT7, LTB, NLRC5, PGCKA1, EEF1A2, RARRES2, EMP1, CPA4, SAMD9, MMP2, TENM2, ACSL5, NTN1, L1CAM, CNTN1, TM7SF2, TMEM45B, TNNC1, PITX1, HLA-F, MMP3, BATF2, SRCIN1, DES, STMN3, KLK10, CAV2, BTG2, VGLL1, PLAU, CCL5, FN1, TGM1, SAMD9L, COL1A2, SERPINB7, TNS1, CSF3, RAB25, CPA3, RIPPLY3, ASPN, LDLR, SNAI2, TIMP1, SLC38A5, MAMDC2, MARCO, RAC2, RAPGEFL1, PHGR1, SERPINB4

Column: peerj-13-18816-s008.xlsx-uniCox_table_S4-id
Genes (442): CDC25B, COL11A1, NIBAN1, CNTN1, OSMR, VCAN, TBX3, MECOM, ADAMTS2, THBS2, PLAU, PCOLCE2, MSC, TENT5B, ADAM12, COL5A3, PLEKHA6, CRYAB, RHBG, F3, SERPINB7, EMP1, HSD17B2, HEG1, ACTC1, MOXD1, FN1, PODNL1, SPINK1, CRTAC1, TEKT5, MYH11, FBLN2, ITPRIP, TGFB1I1, MFGE8, CAPN13, CD248, LOX, FBN1, ANXA2, ATF7IP2, CPVL, IGFBP3, CPA4, TUBB6, ATP1A4, KRTAP5-9, ECM1, GEM, TWIST1, KATNAL1, MFAP4, SELENOM, RBPMS2, MMP2, SNAI2, SLFN11, SFRP4, FLNC, ACTG2, TMC7, ANGPTL2, SOX9, TNFAIP6, SLC16A1, UGT1A1, IL27RA, ADA, GABRP, TPM1, EIF5A2, MRGPRF, FABP6, OLFML2B, MRC2, SPON1, PKIA, KRT14, MAOA, CYP4F12, MFAP5, SGK1, MXRA8, SLC39A14, COL12A1, DEGS2, CAVIN3, FNDC1, FERMT2, FBP1, COL8A1, SORCS2, LUM, PLEKHH1, MCUB, FLNA, BHLHE41, CDH23, CYP3A5, IFITM2, LY96, PTHLH, RGS20, EGR2, SPRR2A, PDLIM3, BGN, POSTN, EVA1A, KLF9, SERPINB2, NUAK1, TAC3, CYBRD1, SPP1, NRP2, HSPB7, ALDH1A1, PRDM1, COL1A2, CDH11, RAB3IL1, NFIL3, MAP3K20, RBP1, COL15A1, OVGP1, SERPINE1, CAV1, GFPT2, EHF, LMCD1, COL6A2, COL6A3, SPARC, S100A7, CHST15, KRT16, PRXL2C, NEK6, THEMIS2, MFAP3L, MAFB, FOXQ1, CD163, TAGLN, PRNP, HSPB6, AXL, PLAUR, CALB2, TSPAN4, SPEG, CCN1, ST3GAL5, CCL11, KLK10, GAS1, PCP4, CASQ2, ACSL5, COL8A2, TPM2, CAPN5, CALML5, LRRC32, SERPINB3, PCOLCE, PHGR1, HMGA2, GLIPR2, COPZ2, MMP9, PLK2, SORL1, CPXM1, VIM, SRPX, SPINK4, SOD3, FILIP1L, STOM, TOMM6, IER3, GLT8D2, MMP11, STMN3, ACTA2, ZBED2, STX2, LDLR, PLEKHA4, SPON2, IGF2BP2, KLK7, SERPINB13, FOSL1, TNC, TGFB3, CDK6, CASQ1, DGAT2, FAP, SULF1, SCARF2, GPR160, SULF2, CCDC80, OLR1, SLC2A3, DUSP1, PRRX1, LAMA4, MYO1B, PHF19, KRT6C, HAS2, SSC5D, CD109, CILP, CTSK, EFEMP1, DHRS2, SPHK1, CPA3, LRRC15, GAS6, RRAD, SERPINF1, BTBD16, ANXA6, SIRPA, GPC6, DCBLD2, HTRA1, SRCIN1, CCN2, S100A8, OLFML2A, FGFBP1, FSTL3, CCL2, CCDC8, PRR15, KLK5, GPR68, ASPN, DSC2, COL18A1, DSC3, CAVIN1, FIBIN, EHD2, PLPP4, ISLR, FMOD, CLIC4, PRRX2, GDPD2, TMEM163, HES2, SRMS, CSPG4, GPR176, CORO1C, MN1, PTGIS, S100A10, GNB4, SSH3, ZNF823, FKBP10, TRAK1, SIGLEC15, MPP1, CTHRC1, THBS1, KIRREL1, ANXA5, GPRC5C, PGCKA1, INHBA, TESC, SERPINE2, PI3, COL6A1, GREM1, TMC4, CXCL12, PPFIBP2, IFITM3, ACTN1, POU5F1, KLHDC7A, RGS2, ATP8B1, SFRP1, NNMT, AEBP1, SYNM, COL3A1, MT2A, BCAS1, IFI6, MAP1B, BCAT1, S100A9, TGM1, SHH, CDA, COL1A1, PLA2G2F, COMP, SLC44A4, GFOD1, PCSK9, CTSE, GPX8, FAM3B, DPYSL2, KRT6B, ID1, APCDD1L, TNFAIP2, FPR1, TM4SF1, DEGS1, TYMP, IL20RB, FKBP5, ZNF440, ANXA1, DSG3, CPXM2, FAM3D, EMX2, MSLN, P2RY6, SCNN1G, HTRA3, SNAI1, HAS3, PDGFRB, EDNRA, MYADM, ARFGEF3, UBE2E2, MSRB3, TEAD4, C1S, PMEPA1, COL10A1, DES, PAPSS2, TIPE3, MSN, EGR1, ADAMTS4, SBSN, TNFSF9, SERPINB4, LIMCH1, MT1A, ENTPD3, GATA2, MEDAG, TMEM45A, SLITRK6, SPRR1B, SOCS3, AHNAK2, EMP3, SFRP2, EMILIN1, CLMP, LGALS1, COL5A2, IGFBP5, ARL14, ARSI, MYC, KLHDC7B, COL5A1, ADGRF1, ARL4C, TLE2, ANXA10, TBX2, HMGCS2, DCN, RASL12, MT1X, CAV2, TOX3, PPP1R3C, FAM20A, PDGFC, BHMT, THY1, FHL1, FOXA1, LRIG1, SUGCT, CHRDL2, PTPRR, CALD1, CNN1, ADAMTSL4, TIMP2, SLC29A3, ZNF737, TCF7L1, PARVB, SPRR2E, TBX1, TMEM158, KLK6, UCHL1, DTX4, ITGA5, RCN3, RHCG, ZNF552, SLC16A2, ACP6, PLN, TGFBI, PALLD, PTX3, EPHB6, DPYSL3, BEND5, PDLIM7, CRISPLD2, ROR2, COL16A1, TREM1, CCN4, GOLT1A, C19orf33, ADIRF
